Source: Rummagene, which extracts columns of genes from supplementary tables. Genes are given as human symbols even where the study used another organism, and not in the table's order.

Genes (128): ACBD6, ACP6, APH1A, ARF1, ARPC5, ARV1, B4GALT3, BOLA1, BPNT1, C1orf35, CACYBP, CCT3, CHTOP, CNIH4, COA6, COP1, CREB3L4, CRTC2, CYB5R1, DAP3, DCST2, DEDD, DGKQ, DUSP12, EFNA4, EIF2D, ELFN2, ENSA, ENTREP3, EZH1, FLAD1, GBA1, GGPS1, GLMP, GNPAT, GPATCH4, HAX1, HDGF, ILF2, ISG20L2, JMJD4, JTB, KRTCAP2, LAMTOR2, LIX1L, LMNA, LTAP1, LYSMD1, MAPKAPK2, MAST3, METTL13, METTL18, MPC2, MRPL24, MRPL55, MRPL9, MRPS14, MRPS21, MSTO1, MTX1, NAXE, NME7, NTPCR, OSGEPL1, OTUB2, OTUD7B, PEX11B, PFDN2, PI4KB, PIGC, PIGM, PMF1, PMVK, POLR3C, PPOX, PPP2R5A, PRCC, PSMB4, PSMD4, PYCR2, PYGO2, RABIF, RBM8A, RHO, RNF115, RNF187, SCAMP3, SCNM1, SEMA6C, SF3B4, SH3BP5L, SHC1, SLC29A1, SLC39A1, SLC50A1, SMG5, SMYD3, SNAP47, SNAPIN, SNRPE, SOWAHA, SRP9, SSR2, TATDN3, THEM4, THEM5, TIPRL, TMCO1, TMEM183A, TMEM79, TMEM81, TMEM9, TOMM20, TOMM40L, TRIM11, TSACC, TSEN15, TSNAX, UBE2A, UBE2Q1, UBQLN4, UFC1, USF1, VPS45, VPS72, YY1AP1, ZNF552, ZNF672
Column: Table2.xlsx-Table_S2-1-Unnamed_31

Genes (82): C5orf58, CARD18, CHRM3, CNR1, CNTNAP4, COX7B2, CSAG1, CSAG2, CSAG3, CSMD1, CTAG2, DCAF4L2, DCAF8L1, DCAF8L2, DDX53, EZHIP, FAM133A, FAM178B, FSTL5, GABRA3, GCSAML, GLB1L3, GTSF1, HBE1, IRGM, KCNH8, KRT12, LVRN, LYPD8, MAGEA1, MAGEA11, MAGEA12, MAGEA3, MAGEA6, MAGEA8, MAGEB1, MAGEB17, MAGEB2, MAGEC1, MAGEC2, MDGA2, MUC15, MYO18B, NAA11, NAP1L2, NKAIN2, NLGN4X, NPFFR2, OR51B5, PAGE2, PAGE2B, PAGE5, PNMA5, PPP4R3C, RFPL4B, RNF17, RPL10L, SLC44A5, SLCO6A1, SOHLH2, SSX1, SSX5, SYT1, TEX101, TEX11, TFDP3, TGIF2LX, TPTE, TUBA3C, VCX, VCX3A, XAGE5, ZNF208, ZNF257, ZNF492, ZNF676, ZNF716, ZNF723, ZNF727, ZNF728, ZNF98, ZNF99
Column: Table2.xlsx-Table_S2-1-Unnamed_32; Table2.xlsx-Table_S2-1-Unnamed_33

Genes (116): ACSL3, ADCK5, AKR1B10, AKR1B15, ASPH, ATP6V1C1, ATP6V1H, BOP1, C8orf33, C8orf76, C8orf82, CHCHD7, CHRAC1, COMMD5, COPS5, COX6C, CPSF1, CTNNA1, CYC1, DCAF13, DERL1, DGAT1, DTNA, EBAG9, EEF1D, EIF3E, EIF3H, ELOC, EMC2, ENY2, EXOSC4, FBXL6, FBXW10, FBXW10B, GFUS, GGH, GLI4, GPAA1, GRINA, GSDMD, HGH1, HSF1, HSPH1, KHDRBS3, LDLRAD1, LRRC14, LRRC69, MAF1, MAP2, MED30, MROH1, MRPL13, MRPL15, MRPS28, MTERF3, NAPRT, NDUFAF6, NDUFB9, NIPAL2, NSMCE2, NTAQ1, NUDCD1, PABPC1, PLAG1, PLEC, POLR2K, PPP1R16A, PRR7, PTDSS1, PTK2, PUF60, PYCR3, RBIS, RMDN1, RNF139, RRS1, SACK1H, SCRIB, SHARPIN, SLC33A2, SLC52A2, SQLE, SQSTM1, SRXN1, STK3, TATDN1, THEM6, TIGD5, TKT, TMEM70, TOP1MT, TRAPPC9, TSNARE1, TXNRD1, TYW2, UBE2V2, UGDH, UQCRB, UTP23, VIRMA, VPS28, VSIG10L, ZC3H3, ZFAND1, ZFP41, ZFTRAF1, ZHX1-C8orf76, ZNF16, ZNF250, ZNF251, ZNF34, ZNF517, ZNF696, ZNF7, ZNF706, ZNF707
Column: Table2.xlsx-Table_S2-1-Unnamed_34; Table2.xlsx-Table_S2-1-Unnamed_35

Genes (68): VN1R1, ZFP14, ZNF112, ZNF134, ZNF180, ZNF211, ZNF221, ZNF222, ZNF224, ZNF225, ZNF226, ZNF227, ZNF230, ZNF234, ZNF256, ZNF260, ZNF264, ZNF283, ZNF284, ZNF285, ZNF302, ZNF304, ZNF329, ZNF345, ZNF350, ZNF383, ZNF404, ZNF416, ZNF417, ZNF419, ZNF420, ZNF432, ZNF45, ZNF461, ZNF470, ZNF527, ZNF529, ZNF543, ZNF546, ZNF547, ZNF548, ZNF550, ZNF551, ZNF566, ZNF567, ZNF568, ZNF569, ZNF570, ZNF571, ZNF577, ZNF582, ZNF583, ZNF585A, ZNF585B, ZNF587, ZNF606, ZNF613, ZNF614, ZNF615, ZNF616, ZNF649, ZNF772, ZNF773, ZNF780B, ZNF829, ZNF841, ZNF850, ZNF875
Column: Table2.xlsx-Table_S2-1-Unnamed_36; Table2.xlsx-Table_S2-1-Unnamed_37

Genes (72): ARFGEF1, ARMC1, AZIN1, BPNT2, CEACAM20, CHD7, CHMP4C, CPNE3, CPQ, CSPP1, CYRIB, DEPTOR, DPY19L4, E2F5, EFR3A, EXT1, FAM110B, FAM91A1, FBXO32, GABRR3, IMPA1, LACTB2, LRATD2, LYPLA1, MCMDC2, MTDH, MTFR1, NBN, NCOA2, NRBP2, OPLAH, OSGIN2, OTUD6B, PARP10, PCMTD1, PEX2, PHF20L1, PLEKHF2, RAB2A, RAD21, RB1CC1, RIOX2, RIPK2, RRM2B, SDCBP, SLC25A32, SLC26A7, SNX16, STAU2, TAF2, TCEA1, TERF1, TGS1, TMEM64, TMEM68, TP53INP1, TPD52, TRAM1, TRIQK, UBE2W, UBR5, UBXN2B, VCPIP1, VPS13B, WASHC5, WWP1, YTHDF3, YWHAZ, ZBTB10, ZHX1, ZHX2, ZNF623
Column: Table2.xlsx-Table_S2-1-Unnamed_38; Table2.xlsx-Table_S2-1-Unnamed_39

Genes (43): BST2, BTN2A2, BTN3A1, BTN3A2, BTN3A3, CMPK2, DDX60, DDX60L, DTX3L, GBP3, HELZ2, HERC5, HERC6, IFI27, IFI44, IFI44L, IFI6, IFIH1, IFIT1, IFIT2, IFIT3, IFIT5, IRF9, ISG15, MX1, OAS1, OAS2, OAS3, OASL, PARP14, PARP9, RIGI, RSAD2, RTP4, STAT2, TDRD7, TRIM14, TRIM38, TRIM5, UBA7, USP18, XAF1, ZNFX1
Column: Table2.xlsx-Table_S2-1-Unnamed_40; Table2.xlsx-Table_S2-1-Unnamed_41

Genes (59): BTBD3, LOC122539214, ZFP28, ZFP30, ZFP37, ZFP82, ZIK1, ZNF100, ZNF124, ZNF135, ZNF14, ZNF160, ZNF28, ZNF320, ZNF331, ZNF347, ZNF354C, ZNF391, ZNF415, ZNF418, ZNF426, ZNF43, ZNF430, ZNF431, ZNF468, ZNF471, ZNF486, ZNF493, ZNF501, ZNF502, ZNF506, ZNF525, ZNF528, ZNF549, ZNF559, ZNF600, ZNF610, ZNF611, ZNF626, ZNF66, ZNF665, ZNF667, ZNF675, ZNF701, ZNF708, ZNF714, ZNF737, ZNF761, ZNF765, ZNF793, ZNF808, ZNF813, ZNF816, ZNF83, ZNF845, ZNF85, ZNF879, ZNF880, ZSCAN18
Column: Table2.xlsx-Table_S2-1-Unnamed_42

Genes (58): BTBD3, ZFP28, ZFP30, ZFP37, ZFP82, ZIK1, ZNF100, ZNF124, ZNF135, ZNF14, ZNF160, ZNF28, ZNF320, ZNF331, ZNF347, ZNF354C, ZNF391, ZNF415, ZNF418, ZNF426, ZNF43, ZNF430, ZNF431, ZNF468, ZNF471, ZNF486, ZNF493, ZNF501, ZNF502, ZNF506, ZNF525, ZNF528, ZNF549, ZNF559, ZNF600, ZNF610, ZNF611, ZNF626, ZNF66, ZNF665, ZNF667, ZNF675, ZNF701, ZNF708, ZNF714, ZNF737, ZNF761, ZNF765, ZNF793, ZNF808, ZNF813, ZNF816, ZNF83, ZNF845, ZNF85, ZNF879, ZNF880, ZSCAN18
Column: Table2.xlsx-Table_S2-1-Unnamed_43

Genes (91): A2ML1, ADAD2, ADH7, ALDH3B2, ALOX12B, ALOX15, BMP7, C10orf67, CACNA1B, CALB1, CALML3, CAPN14, CAPNS2, CDH26, CLCA2, CLCA4, CLDN8, CNOT2, COL17A1, CYP24A1, CYP4B1, DAPL1, DLX3, DSC3, DSG3, FAT2, FGFBP1, GABRR1, GBP6, GJB6, GPR87, GRHL3, IL36G, KLK14, KRT13, KRT14, KRT16, KRT24, KRT4, KRT5, KRT6A, KRT6B, KRT6C, LY6D, LYLDT1, LYPD3, MUC16, MUC21, MUC4, MUCL1, NMU, PADI1, PADI3, PGLYRP3, PGLYRP4, PKP1, PLA2G4E, PRICKLE3, RAB3IP, RAET1G, RAET1L, RASSF10, RDH13, RHCG, RP1L1, S100A7, SACK1A, SACK1C, SBSN, SCGB1A1, SCNN1G, SERPINB2, SERPINB3, SNX31, SOX15, SPINK6, SPINK7, SPRR2A, TGM1, TMEM40, TMPRSS11A, TMPRSS11D, TMPRSS11E, TP53AIP1, TP63, TRIM29, USH1G, WFDC12, WFDC5, ZBTB7C, ZNF750
Column: Table2.xlsx-Table_S2-2-Unnamed_2; Table2.xlsx-Table_S2-2-Unnamed_3

Genes (1122): A4GALT, A4GNT, ABI2, ABI3BP, ABO, ACSBG1, ACTA2, ACTC1, ACTN1, ADAM12, ADAM33, ADAMTS10, ADAMTS12, ADAMTS15, ADAMTS18, ADAMTS2, ADAMTS3, ADAMTS4, ADAMTS5, ADAMTS8, ADARB1, ADCY2, ADCY3, ADCY5, ADCYAP1, ADCYAP1R1, ADD3, ADIPOQ, ADO, ADRA2A, AEBP1, AFAP1, AFAP1L2, AIRE, AJAP1, AK5, AKR1E2, AKT3, ALDH1A2, ALDH1A3, ALDH1L2, AMPH, AMZ1, ANGPTL2, ANK1, ANK2, ANKRD1, ANKRD10, ANKRD18A, ANTXR1, ANXA13, APBB1, APCDD1, APOD, APP, AQP1, ARAP3, AREG, ARGLU1, ARHGAP23, ARHGAP44, ARHGAP6, ARHGEF10, ARHGEF16, ARHGEF17, ARHGEF25, ARHGEF4, ARID5B, ARMCX2, ARRDC2, ASPN, ATG9B, ATL1, ATP10A, ATP12A, ATP6V1G2, B3GALNT1, B3GALT2, B3GNT7, B4GALT5, BAALC, BACE2, BBS7, BCAR1, BCL2L2, BDKRB2, BDNF, BEAN1, BEGAIN, BEND5, BEND6, BGN, BHLHE22, BICC1, BMAL2, BMP8A, BNC2, BOC, BTC, C10orf90, C14orf132, C16orf89, C1QTNF2, C1QTNF5, C1QTNF7, C2CD4C, C3orf70, CA8, CACHD1, CACNA1C, CACNA1D, CACNA1H, CACNA2D1, CACNA2D2, CADPS, CALCA, CALHM2, CAMTA2, CAPN13, CAPN6, CATSPERB, CAV1, CAV2, CBFB, CBX6, CC2D2A, CC2D2B, CCDC102B, CCDC122, CCDC144A, CCDC146, CCDC149, CCDC160, CCDC8, CCDC80, CCL11, CCL2, CCL26, CCL28, CD248, CD59, CD9, CDC42EP1, CDC42EP3, CDC42EP5, CDC42SE1, CDH11, CDH16, CDH6, CDK20, CDKL1, CDKL2, CDKN1C, CDX1, CERCAM, CHD5, CHIC1, CHL1, CHRDL1, CHRFAM7A, CHST1, CHST3, CHST8, CHSY1, CHSY3, CILP2, CLDN11, CLEC11A, CLEC5A, CLIC4, CLIC5, CLIC6, CLIP3, CLMP, CMA1, CMIP, CNGB1, CNN1, CNRIP1, CNTN2, CNTN5, CNTNAP3, COL10A1, COL11A1, COL12A1, COL13A1, COL14A1, COL16A1, COL1A1, COL1A2, COL23A1, COL3A1, COL4A3, COL4A4, COL4A5, COL4A6, COL5A1, COL6A1, COL6A2, COL6A3, COL6A5, COL8A1, COL8A2, COMP, CORO2B, CORO6, COX7A1, CPA3, CPA4, CPE, CPEB1, CPXM1, CPXM2, CPZ, CREB3L1, CREB5, CRIM1, CRIP2, CRISP3, CRISPLD1, CRISPLD2, CRMP1, CRTAC1, CRTC3, CRYAB, CSDC2, CSGALNACT1, CST2, CST5, CTHRC1, CTSG, CTSK, CTTNBP2NL, CUBN, CXCL1, CXCL3, CXCL6, CYBRD1, CYP1B1, CYTH3, DACT1, DACT3, DCHS1, DCHS2, DCLK1, DCLK2, DCX, DENND2A, DES, DHH, DIRAS2, DKK3, DLGAP1, DNAH10, DNAH2, DNAJC18, DOC2B, DOCK1, DOK5, DOK6, DPEP1, DPP6, DPYSL2, DPYSL3, DRC11, DSCAML1, DSTN, DTX3, DUSP4, DYNC2H1, DYRK3, DZIP1, ECEL1, EDA2R, EDN1, EDN3, EDNRA, EEIG2, EFEMP1, EFEMP2, EFR3B, EFS, EGFL7, EGFLAM, EHD2, ELF4, ELMOD1, ELN, EMID1, EMILIN1, EMP1, ENDOD1, ENDOU, ENPP5, ENTREP1, EPB41L1, EPHA3, EPHA4, EPHA7, EPHB3, EPHB6, EREG, ETV1, EVC, EVC2, F2R, F2RL1, F3, FAIM2, FAM124A, FAM131B, FAM135B, FAM153A, FAM43B, FAP, FAR1, FAT3, FBLN1, FBLN2, FBN1, FBXL13, FBXL7, FCER1A, FGF1, FGF14, FGF18, FGF7, FGF9, FGFR1, FHL2, FHOD1, FHOD3, FIBIN, FILIP1, FILIP1L, FJX1, FLCN, FLNA, FLNC, FLRT2, FMOD, FNDC1, FOSL1, FOSL2, FOXC1, FOXC2, FOXF1, FOXJ2, FRMPD4, FRZB, FSCN1, FSTL1, FSTL3, FUT1, FUT8, FXYD2, FXYD6-FXYD2, FZD1, FZD10, FZD2, FZD7, GABBR1, GABRA4, GABRB2, GABRG1, GAL3ST4, GALNT3, GALNT4, GALNT7, GARIN5B, GAS1, GAS6, GATA2, GCOM1, GEM, GFAP, GFPT2, GFRA3, GGT6, GJC2, GLI1, GLI2, GLI3, GLIS1, GLIS3, GLT8D2, GNG11, GPC4, GPR173, GPR27, GPR3, GPRC5B, GPX8, GREM1, GRIA1, GRIP2, GRK5, GRM1, GRM3, GRM6, GRM7, GSN, GSTP1, GTF2A1L, GYPE, HAP1, HAS1, HAS2, HBEGF, HCN4, HECW1, HEG1, HEPH, HEYL, HFM1, HHIPL1, HIC1, HIF1A, HIF3A, HK1, HMCN1, HNF1B, HOOK2, HOXA2, HOXA4, HOXB2, HOXB3, HOXB4, HPCAL4, HRC, HRH1, HRNR, HSPA12A, HSPA2, HSPB2, HSPB6, HSPB7, HSPG2, HTRA1, HTRA3, HUNK, HYDIN, ID3, ID4, IDS, IER3, IER5L, IFFO2, IFITM5, IFT57, IGF1R, IGFBP5, IGFBP6, IGFBP7, IGFBPL1, IGFN1, IGSF5, IGSF9B, IL17C, IL17RD, IL20RA, IL23R, IL34, IL6, INHBA, INPP4B, IQCK, IQSEC2, IQUB, ISLR, ISLR2, ISYNA1, ITGA10, ITGA11, ITGA2B, ITGA8, ITGBL1, ITIH5, JAG1, JAKMIP3, JAM3, JPH1, JPH2, KBTBD2, KCNA5, KCND1, KCND2, KCNE4, KCNG1, KCNH3, KCNIP1, KCNIP3, KCNJ12, KCNK15, KCNMB4, KCNQ1, KCNQ3, KCNS3, KCNT1, KCTD10, KCTD15, KIAA0408, KIAA1755, KIF26A, KIF26B, KIF3C, KIF5C, KIT, KLC1, KLF7, KLHL29, KNDC1, KRT23, KRT7, KRTAP1-1, KRTAP5-2, L1CAM, LAMA1, LAMA2, LAMB1, LAMC3, LANCL3, LARP6, LAYN, LBH, LCA5, LCA5L, LCN6, LCNL1, LDB1, LDB3, LDLRAD3, LDOC1, LEFTY2, LGALS4, LGALS9C, LGI2, LHX6, LIF, LIMA1, LIPE, LMCD1, LMO3, LMTK1, LOX, LOXL1, LOXL4, LPAR1, LRCH2, LRRC15, LRRC17, LRRC32, LRRC34, LRRC36, LRRC49, LRRC4B, LRRC7, LRRC8B, LRRIQ1, LRRN2, LRRN4, LRRN4CL, LSAMP, LTBP1, LTBP2, LTBP4, LTC4S, LUM, LXN, MAB21L1, MAB21L2, MAGEL2, MAK, MALL, MAMDC2, MAML2, MAP1A, MAP1B, MAP3K6, MAP6, MAP9, MAPK10, MAPK7, MARK1, MARVELD1, MAT2A, MB, MB21D2, MBOAT2, MBOAT4, MCF2L, MCTP2, MDH1B, MEGF6, MEIS2, MEIS3, MEOX1, MEX3B, MFAP2, MFAP5, MFRP, MGAT4C, MGAT5B, MGP, MICALL2, MLF1, MMP14, MMP16, MMP17, MMP2, MMP23B, MN1, MORN3, MOXD1, MPRIP, MRC2, MS4A2, MSRB3, MSX2, MTMR2, MUC5B, MXRA5, MXRA7, MXRA8, MYADM, MYH11, MYH13, MYH15, MYH4, MYL9, MYO1C, MYO1D, MYO7B, MYOCD, MYOF, MYOZ1, MYOZ2, MYOZ3, NACAD, NALCN, NAP1L3, NAV1, NAV3, NBEA, NBPF3, NCEH1, NDE1, NDN, NDRG4, NECAB1, NEDD9, NEFM, NEGR1, NEXN, NFASC, NGF, NHS, NID2, NKD2, NKX2-3, NLGN2, NLGN3, NMNAT2, NOG, NOS3, NOTCH1, NPAS3, NPDC1, NPHP1, NPHP4, NPTXR, NR2F2, NRARP, NRG3, NRGN, NRK, NRP1, NRP2, NRXN2, NRXN3, NTM, NTRK2, NTRK3, NTS, NUAK2, NUDT11, NWD1, NXN, NXPH2, NYNRIN, OBSCN, OGN, OLAH, OLR1, OMD, OPCML, OSBPL10, OSBPL5, OSMR, P2RY1, P4HA3, PABPC5, PAK3, PALM, PAM, PAPLN, PAPPA, PAQR7, PARM1, PARVA, PAX2, PBX3, PCBP3, PCDH10, PCDH18, PCDH7, PCYT1B, PDE10A, PDE1A, PDE3A, PDE4A, PDE5A, PDE9A, PDGFD, PDGFRB, PDLIM3, PDLIM4, PDP1, PDPN, PDX1, PDZD4, PDZRN3, PEAR1, PELI1, PELO, PENK, PF4V1, PFKFB3, PFKM, PGM2L1, PHLDA3, PHLDB1, PHYHIP, PI16, PIWIL1, PKD1L1, PKD2, PKIA, PKNOX2, PLAC1, PLAC9, PLAGL1, PLAT, PLAU, PLCB4, PLD5, PLEK2, PLEKHB1, PLEKHG5, PLEKHH2, PLN, PLSCR2, PLSCR3, PLXDC2, PMAIP1, PMP22, PNMA2, POC1B, POC1B-GALNT4, PODN, PODNL1, POLR2B, POPDC1, POSTN, PPM1J, PPP1R14A, PPP1R15A, PRDM16, PRDM5, PRDM6, PRELP, PREX2, PRICKLE1, PRKD1, PRKG1, PRKG2, PROCR, PROM1, PRPH, PRPH2, PRR16, PRRT1, PRRT2, PRSS23, PRSS35, PRTG, PTCHD1, PTGDS, PTGER1, PTGFR, PTGIR, PTGIS, PTK6, PTK7, PTPN13, PTPN14, PTPN5, PTPRM, PTPRN2, PTPRU, PTPRZ1, PTTG1IP, PTX3, PURG, PXDN, PYGM, PYGO1, QSOX1, RAB11FIP5, RAB19, RAB27B, RAB9B, RABGEF1, RADIL, RAI2, RALYL, RASL11B, RASSF8, RCAN2, REM1, RERG, RERGL, RFTN2, RFX2, RGS11, RGS22, RGS4, RGS6, RGS9, RIC8B, RIMKLB, RIMS4, RIN2, RNF112, RNF122, RNF150, RNF169, RNF182, ROBO2, ROR2, RORB, RPS6KA2, RRAD, RRAGB, RUNX1, RUNX1T1, RUNX2, RYK, RYR2, S100A13, S1PR3, SAMD14, SCARF2, SCD5, SCN2B, SCN3B, SCNN1A, SCRG1, SCRN1, SCUBE2, SDK1, SDK2, SEC14L6, SEL1L3, SEMA3A, SEMA3C, SEMA3E, SEMA6A, SERHL2, SERPINE2, SERTAD4, SFRP4, SGCA, SGCB, SGIP1, SH3RF3, SH3TC2, SHANK1, SHC4, SHISA2, SHISA3, SHISA6, SKI, SLC12A2, SLC16A14, SLC16A5, SLC16A9, SLC17A7, SLC1A7, SLC22A17, SLC24A3, SLC25A36, SLC26A4, SLC28A3, SLC34A2, SLC44A2, SLC5A8, SLC6A17, SLC6A20, SLC6A6, SLCO3A1, SLCO4A1, SLIT2, SLIT3, SLITRK4, SMAD7, SMG6, SMOC2, SMTN, SNAI1, SNAI2, SNAPC1, SNCA, SNTB2, SNX32, SOD3, SORCS1, SOX8, SPAG16, SPARC, SPIRE1, SPNS2, SPON1, SPRED1, SPSB1, SRPX2, SSBP2, SSC5D, SSPN, ST6GALNAC1, STK32B, STK33, STK38L, STMN2, STMN3, STON1, STON1-GTF2A1L, STRA6, STX2, STXBP1, SULF1, SULT1C4, SUSD2, SUSD4, SUSD5, SV2A, SV2B, SYCP2, SYCP2L, SYDE1, SYNDIG1, SYNDIG1L, SYNGAP1, SYNM, SYNPO, SYNPO2, SYT11, SYT15, SYT2, SYTL2, TACR1, TAGLN, TANC1, TBC1D19, TBX1, TBX18, TCEAL3, TCEAL7, TCEAL8, TCERG1L, TDRD9, TEKT2, TEKT3, TEX15, TEX9, TFAP2C, TFF3, TGFB1I1, TGFB2, TGFB3, TGFBR1, THBD, THBS1, THBS2, THSD7B, TIMP1, TIMP2, TIMP3, TIMP4, TINAGL1, TLCD2, TLL1, TLR5, TMEFF2, TMEM119, TMEM128, TMEM130, TMEM156, TMEM158, TMEM171, TMEM200A, TMEM200C, TMEM204, TMEM231, TMEM43, TMEM50B, TMEM63A, TMEM87B, TMEM88, TMEM9B, TMPRSS3, TMTC2, TNC, TNNT3, TP53I11, TPM1, TPM4, TPPP3, TPSAB1, TPSB2, TPSD1, TPSG1, TRDMT1, TREX2, TRIM40, TRIM9, TRPA1, TRPC1, TRPC4, TSGA10, TSHZ3, TSPAN11, TSPAN2, TTLL10, TTYH1, TUB, TUBA1A, TUBB3, TUBB6, TUSC3, TWIST2, TWSG1, UACA, UBASH3B, ULBP3, ULK2, UNC5B, UNC5C, VANGL2, VAT1L, VCAN, VCL, VEGFC, VEPH1, VGLL3, VIM, VIP, VPS37B, VTCN1, VWA2, VWDE, WDFY3, WDR86, WDR93, WFDC1, WNK2, WNT2B, WNT4, WNT9A, WSCD2, WT1, WWC1, WWC3, WWTR1, XIRP1, XKR6, XYLT1, ZBTB4, ZBTB47, ZC3H12B, ZDHHC15, ZFP28, ZFP36L2, ZNF135, ZNF154, ZNF25, ZNF287, ZNF415, ZNF423, ZNF454, ZNF462, ZNF469, ZNF486, ZNF506, ZNF532, ZNF549, ZNF611, ZNF625, ZNF626, ZNF630, ZNF665, ZNF677, ZNF709, ZNF737, ZNF793, ZNF827, ZNF83, ZNF846, ZNF853, ZNF860, ZNF880, ZSCAN23
Column: Table2.xlsx-Table_S2-2-Unnamed_4; Table2.xlsx-Table_S2-2-Unnamed_5

Genes (1011): AAAS, ABCA2, ABCF3, ABHD11, ABHD16B, ABTB1, ACAP3, ACCS, ACIN1, ACTA1, ACTMAP, ACTN3, ACTR3B, ACYP1, ADAM11, ADAMTSL5, ADAT2, ADAT3, ADCK1, ADPGK, AGAP3, AGAP4, AGAP5, AGAP6, AGER, AGK, AIFM3, AKAP8, AKAP8L, ALDH16A1, ALG13, ALS2CL, AMIGO3, AMMECR1L, AMPD2, AMY2B, ANAPC4, ANKK1, ANKLE1, ANKMY1, ANKRD13D, ANKRD23, ANKRD30BL, ANKRD49, ANKRD54, ANKRD9, ANKS3, ANO8, AOC2, AP2A2, APBA3, APBB3, APTX, ARAP1, ARFGAP1, ARHGAP1, ARHGAP33, ARHGEF7, ARHGEF9, ARIH2, ARL16, ARMCX4, ARRDC1, ARSA, ARTN, ASCC2, ASPRV1, ASXL1, ATAD3B, ATF4, ATG14, ATG16L1, ATG16L2, ATG4B, ATG4D, ATP13A1, ATP2A1, ATXN2L, ATXN7L2, AUP1, AVIL, AXIN1, B3GNT9, BAHCC1, BAIAP2L1, BAIAP3, BBC3, BCL2L2-PABPN1, BCS1L, BEST1, BEST4, BGLAP, BIN3, BMP6, BMS1, BNIPL, BRD1, BRD8, BRF1, BTBD9, C10orf62, C12orf76, C17orf67, C19orf18, C19orf44, C1QTNF4, C1QTNF6, C1orf159, C1orf52, C3orf62, C5orf63, C6orf163, C8orf58, CABIN1, CALML4, CALML6, CALY, CAMKMT, CAPN10, CAPN12, CAPRIN2, CAPS, CARD10, CARS2, CASKIN1, CATSPER2, CATSPER3, CC2D1A, CCDC116, CCDC12, CCDC120, CCDC14, CCDC150, CCDC154, CCDC159, CCDC17, CCDC24, CCDC40, CCDC57, CCDC73, CCDC81, CCDC85C, CCDC92, CCNL2, CDAN1, CDC16, CDC37, CDH12, CDHR3, CDK10, CDK11A, CDK11B, CDK18, CDK2AP2, CDK3, CDK5RAP3, CDKL3, CDKL4, CEACAM19, CEL, CELF1, CELF6, CENPN, CENPP, CENPT, CEP164, CEP95, CFLAR, CHADL, CHKA, CHKB, CHPF, CHPF2, CHRNA10, CHRNE, CHTF18, CIMAP1D, CIMIP2A, CIMIP2B, CIRBP, CIRSR, CITED4, CLASRP, CLCN2, CLCN6, CLDN22, CLDN9, CLDND2, CLEC16A, CLEC18B, CLK2, CLK3, CNIH2, CNTROB, COG1, COG4, COG7, COL7A1, COLQ, CORO7-PAM16, CORT, CPA5, CPSF7, CPT1B, CRELD1, CROCC, CRTC1, CRYBB2, CRYBB3, CRYGS, CSNK1G2, CTBP1, CTCF, CTDSP1, CTIF, CTNS, CTRL, CUZD1, CXXC1, CYP27B1, CYTH1, D2HGDH, DAGLB, DALRD3, DCAF15, DCAKD, DCDC2B, DCST2, DCUN1D2, DDIT3, DDX31, DDX39B, DDX51, DDX55, DEDD2, DEF8, DENND4B, DFFB, DGCR8, DGKD, DGKQ, DHX34, DHX38, DLGAP4, DMAP1, DMPK, DMTF1, DNA2, DNAAF1, DNAH17, DNAJC4, DNASE1, DNASE1L2, DNM2, DOC2A, DOCK6, DOK4, DOT1L, DPP9, DRC12, DRC4, DRC8, DRD4, DRG2, DTX2, DYRK1B, E2F4, E4F1, EBF3, EBNA1BP2, EDC4, EFCAB10, EGFL8, EIF4ENIF1, EIF5AL1, ELL3, ELMOD3, EMILIN3, EML3, ENGASE, ENKUR, ENO4, ENOSF1, EPS8L2, ERAS, EWSR1, EXD3, EXOSC8, EZH1, FADS3, FAM131A, FAM133B, FAM151B, FAM184B, FAM193A, FAM193B, FAM9A, FANCA, FANCL, FARP1, FASTKD1, FBLL1, FBRS, FBRSL1, FBXL12, FBXL8, FBXO24, FBXO42, FBXO44, FBXO46, FBXW4, FGF17, FGFR3, FHIT, FIZ1, FKRP, FLYWCH1, FOXD4, FOXD4L1, FOXE3, FOXH1, FOXK2, FRMPD1, FUS, FUZ, FYRD1, FZR1, GABPB1, GABRE, GAK, GARIN1A, GARIN1B, GATAD1, GATAD2A, GBA2, GDF9, GDPD3, GDPD5, GEMIN8, GET4, GGA1, GGA3, GGT7, GHRL, GIGYF1, GMEB2, GOLGA2, GOLGA8B, GPAT2, GPBP1, GPR62, GPS2, GPSM1, GRB10, GRIN3B, GRIPAP1, GRK4, GRM2, GSDMB, GUCA1B, GYS1, HAUS7, HAUS8, HDAC10, HDAC8, HEPHL1, HESX1, HINFP, HIP1R, HIRA, HNRNPH1, HPCAL1, HSD11B1L, HSD17B3, HSF4, HSPA1A, HSPA1L, HSPBAP1, HUS1B, IDUA, IFFO1, IFRD1, IFT122, IFT140, IFT172, IGHMBP2, ILF3, ILKAP, INCA1, ING5, INO80E, INPP5E, INPP5K, INPPL1, INTS3, INTS4, IP6K2, IRF3, IRF5, ITGA7, ITGB1BP2, ITPKC, JMJD7-PLA2G4B, KAT2A, KCNH1, KCNIP2, KCNJ14, KCNK7, KCTD13, KDM2A, KDM2B, KDM4B, KHNYN, KIF12, KIFC2, KIFC3, KLF16, KLHDC4, KLHL17, KLHL22, KRI1, KRTAP5-10, KRTAP5-8, KRTAP5-9, LENG8, LENG9, LETMD1, LIPT1, LLGL2, LMBR1L, LMF1, LMF2, LOXL3, LPIN3, LRCH4, LRGUK, LRIT3, LRP2BP, LRRC37A, LRRC37A2, LRRC37A3, LRRC39, LRRC46, LRRC56, LRSAM1, LTB4R, LTBR, LUC7L, LUC7L3, LY6G5B, LY6G5C, LYG1, LZTR1, MAEA, MAN2C1, MAP3K10, MAP3K12, MAP6D1, MAPK8IP3, MARK3, MAST2, MAST3, MATCAP1, MATN4, MAU2, MBD1, MBD6, MBTPS1, MC1R, MDM4, ME3, MECP2, MED15, MED26, MEN1, METRN, METTL17, METTL22, MIA, MIB2, MICA, MIER2, MKNK1, MKNK2, MLLT1, MLLT6, MMP24, MNT, MORC2, MOV10, MPP4, MRAP, MRFAP1L1, MRRF, MSTN, MTA1, MTG1, MTHFSD, MUC20, MUS81, MUSTN1, MUTYH, MXD4, MYH3, MYH7B, MYL5, MYL7, MYO15B, MZF1, NADSYN1, NAPSA, NASP, NCAPH2, NCOA5, NDOR1, NEK8, NEURL4, NFATC2IP, NFRKB, NFYC, NISCH, NLRP9, NME3, NMRAL1, NOC4L, NODAL, NOL3, NOL8, NOXA1, NOXO1, NPFF, NPM2, NPPA, NPR2, NPRL3, NR2C1, NRF1, NRN1L, NTN5, NUDT22, NUMA1, NUMBL, NXF1, OFD1, OGFR, ORMDL1, OSBPL2, OSGEP, OTUD5, OVCA2, P2RY11, PABPC1L, PABPN1, PAM16, PAQR6, PARP12, PARP6, PASK, PBX2, PCBP4, PCGF2, PCGF3, PCID2, PCP2, PCSK4, PDE4C, PDXK, PDZD7, PELP1, PGAM2, PGBD2, PHF1, PHKG1, PHKG2, PHRF1, PICK1, PIERCE1, PIGB, PIGQ, PILRB, PISD, PKD1, PKD1L2, PLA2G4B, PLA2G6, PLAC8L1, PLEKHH3, PLXNA2, PLXNB2, PMM2, PNLDC1, PNMT, PNPLA6, POFUT2, POGZ, POLE, POLG, POLI, POLL, POLM, POLR2H, POLR2J2, POMT1, POMT2, POMZP3, POPDC2, PPAN, PPAN-P2RY11, PPARD, PPIL2, PPP1R12C, PPP1R3E, PPP2R5B, PQBP1, PRAMEF11, PRDM15, PRICKLE4, PRKCZ, PRKD2, PRKRIP1, PRMT7, PRPF3, PRPF39, PRPF40B, PRR14, PRR22, PRR4, PRRT4, PRSS27, PRSS36, PSD2, PSME2, PSPN, PTBP1, PTOV1, PTPN18, PXN, QRICH2, QTRT1, RAB11FIP3, RAB40B, RAB40C, RAB4B, RABEP2, RABGGTA, RABL2A, RABL2B, RAD52, RAD9A, RANBP17, RANBP3, RANGAP1, RAPGEFL1, RAPSN, RARA, RASL10A, RASSF4, RASSF7, RAVER1, RBM10, RBM14, RBM17, RBM28, RBM39, RBM4B, RBM5, RBM6, RCN3, REP15, REXO1, RFPL3, RGL2, RGL3, RGS12, RGS14, RHBDL1, RHCE, RHD, RHOT2, RHOXF1, RIBC1, RILPL1, RINT1, RNF207, RNF208, RNF25, RNF31, RNF32, ROBO3, RS1, RTEL1, RWDD3, S100PBP, SAFB2, SAP25, SARS2, SBF1, SCGB3A2, SCMH1, SCNN1D, SCT, SDR39U1, SDR9C7, SEMA3B, SEMA6C, SERTAD3, SETD1A, SETD4, SETD6, SFI1, SFSWAP, SGSH, SGSM2, SH2B1, SH2D6, SH3GLB2, SH3PXD2A, SIN3B, SIRAL2, SIRT6, SKIC2, SKOR1, SLC10A4, SLC12A7, SLC13A4, SLC22A14, SLC22A5, SLC23A3, SLC25A14, SLC25A2, SLC25A28, SLC25A29, SLC25A34, SLC25A41, SLC26A11, SLC29A2, SLC35E2B, SLC5A10, SLC7A10, SLC9A8, SLX4, SMAD3, SNAPC4, SNRNP35, SNRNP70, SPACDR, SPAG8, SPATA20, SPATA7, SPDYA, SPDYE1, SPG7, SPIN2B, SPPL2B, SPRN, SPSB3, SRA1, SRF, SRRT, SSBP4, SSH3, ST7L, STAG3, STAT6, STK31, STK36, STK38, STRADA, STRC, STX16, STX4, SUDS3, SUGP1, SUN1, SUPT5H, SUPT7L, SYCE1L, SYMPK, SZT2, TAF1C, TAGLN3, TAS2R20, TBC1D10B, TBC1D20, TBC1D22B, TBC1D25, TBC1D3, TBC1D3F, TBC1D8, TBX19, TBX6, TCAP, TCF15, TCTN1, TDRD10, TDRD3, TEAD3, TECPR2, TEKT5, TELO2, TESK1, TFAP4, TG, TGIF1, THBS3, THOC1, THOC6, THRA, THUMPD2, TIA1, TICAM1, TIPRL, TMCO4, TMEM120B, TMEM151B, TMEM200B, TMEM214, TMEM221, TMEM234, TMEM39B, TMEM8B, TMEM91, TMPRSS5, TNFRSF6B, TNIP2, TNK2, TNPO2, TOE1, TOM1L2, TOP3B, TP53I13, TPCN1, TRA2A, TRADD, TRAF3IP2, TRAF4, TRAK1, TRAPPC2, TRIM25, TRIM3, TRIM41, TRIM7, TRIM73, TRIM74, TRIOBP, TRIP6, TRIT1, TRMT1, TRMT2A, TRMU, TRPC4AP, TRPT1, TSC1, TSC2, TSNAXIP1, TSSK3, TTC21A, TTC23, TTC32, TTC7A, TTLL3, TUBG2, TUBGCP2, TUBGCP6, TYK2, U2AF1, U2AF1L4, UBQLNL, UBXN11, UCKL1, UCN, UCP3, UIMC1, ULK1, ULK3, UNK, UPF1, UPF3A, UPK3B, UQCRHL, URGCP, USP20, USP35, USP40, USP50, USP6, VARS2, VCF1, VPS39, VPS4A, VPS53, VPS8, VRK2, WDR13, WDR27, WDR37, WDR5B, WDR6, WDR73, WDR74, WDR75, WDR90, WDR91, WFIKKN1, WHR1, XKRX, XPO6, XRRA1, YBX2, YJEFN3, YPEL1, YPEL3, YTHDF1, ZBTB17, ZBTB40, ZBTB46, ZBTB48, ZBTB49, ZBTB7B, ZC3H11A, ZC3H4, ZCCHC7, ZCCHC8, ZDHHC11, ZDHHC8, ZFP2, ZFYVE27, ZGLP1, ZMIZ2, ZMYND10, ZMYND8, ZNF133, ZNF140, ZNF177, ZNF18, ZNF182, ZNF19, ZNF195, ZNF20, ZNF202, ZNF205, ZNF211, ZNF212, ZNF213, ZNF226, ZNF23, ZNF233, ZNF248, ZNF26, ZNF263, ZNF266, ZNF276, ZNF3, ZNF317, ZNF324B, ZNF335, ZNF337, ZNF345, ZNF362, ZNF384, ZNF394, ZNF404, ZNF410, ZNF419, ZNF433, ZNF44, ZNF443, ZNF446, ZNF467, ZNF497, ZNF513, ZNF546, ZNF547, ZNF554, ZNF557, ZNF558, ZNF559, ZNF559-ZNF177, ZNF564, ZNF565, ZNF577, ZNF596, ZNF598, ZNF600, ZNF629, ZNF682, ZNF688, ZNF69, ZNF691, ZNF692, ZNF700, ZNF732, ZNF746, ZNF75A, ZNF75D, ZNF763, ZNF780A, ZNF786, ZNF789, ZNF79, ZNF814, ZNF821, ZNF823, ZNF839, ZNF84, ZNF862, ZNG1F, ZNRF1, ZRSR2, ZSCAN21, ZSCAN5A
Column: Table2.xlsx-Table_S2-2-Unnamed_6

Paper: PMC11649653 (part 10 of 19)
